Gene lists read by software from the paper's tables and supplementary files (Rummagene). Names were converted to human gene symbols, whatever the organism studied; row order is not kept.

Genes (23): CCL2, CCR1, CD27, CX3CL1, CXCR4, ENG, ICAM2, IL10, IL12RB2, IL6R, ITGA3, ITGB3, KIT, KRT17, LIF, MCL1, MMP26, NCOR2, TIMP1, TIMP3, TNFRSF10D, TNFRSF12A, TNFRSF25
Column: ijbsv04p0246.nxml--Gene_name
Caption: of cell proliferation, apoptosis, angiogenesis, immuno-response, and stem cell related genes (Fig 14; Table **6**)  Differentially expressed genes between cells overlying FBCLD and their adjacent cellsLIFMCL1TNFRSF7KITNCOR2ENGICAM2KRT17ITGA3ITGB3CCL2CX3CL1CCR1CXCR4TNFRSF10DTNFRSF12ATNFRSF25TIMP1TIMP3MMP-26IL10IL12RB2IL6R

Paper: PMC2519176
